Paper: PMC4843197
Source: Rummagene, which extracts columns of genes from supplementary tables. Genes are given as human symbols even where the study used another organism, and not in the table's order.

Column: 12952_2016_Article_50.nxml--Unnamed_0
Caption: Therefore, we examined pattern recognition receptor (PRR) as well as pro-inflammatory cytokine regulation after **3**  mRNA expression profile of PRRs 3 days after aortic constriction in male wild type and Tlr2 deficient miceTLR1TLR4TLR6TLR9CD14
Genes (5): CD14 TLR1 TLR4 TLR6 TLR9
